Paper: PMC3128009
Gene lists read by software from the paper's tables and supplementary files (Rummagene). Names were converted to human gene symbols, whatever the organism studied; row order is not kept.

Column: 1471-2407-11-253.nxml--Gene_Symbol
Caption: The RNA expression level of the 14 most differentially expressed genes (Table **2**)  14 selected differential expression genesAKR7A3ANKRA2ANLNCA12DNALI1ERBB2ESR1FUT3GREB1KIAA1407KIF2CLONRF2MAPTPGR
Genes (14): AKR7A3, ANKRA2, ANLN, CA12, CCDC191, DNALI1, ERBB2, ESR1, FUT3, GREB1, KIF2C, LONRF2, MAPT, PGR
